Source: Rummagene, which extracts columns of genes from supplementary tables. Genes are given as human symbols even where the study used another organism, and not in the table's order.

Genes (6): ATP5PF, F2, F3, F5, F7, F8
Column: ijms-26-10425.nxml-Table_1-Formulation; ijms-26-10425.nxml-Table_4-Run

Paper: PMC12611064
